Paper: PMC10021297
Gene lists read by software from the paper's tables and supplementary files (Rummagene). Names were converted to human gene symbols, whatever the organism studied; row order is not kept.

Column: Table2.DOCX-0-Somatic_cell_mutation
Caption: Click here for additional data file
Genes (6): AR, BTK, CCNE1, FBXW7, KRAS, TP53
